Paper: PMC5836539 (part 6 of 13)
Source: Rummagene, which extracts columns of genes from supplementary tables. Genes are given as human symbols even where the study used another organism, and not in the table's order.

Column: MSB-14-e7858-s005.xlsx-24_Hsp90ivsCTL-Gene_names
Caption: ~7,000 proteins and ~15,500 phosphosites with a localization probability > 0.75 (Dataset EV2 and **EV3**)  Dataset EV3  Click here for additional data file
Genes (980): AAK1, ABCF1, ABI1, ABL2, ACAP2, ACIN1, ACLY, ADAM17, ADAM9, ADAR, ADCY6, ADD1, ADD3, AFAP1, AFDN, AGAP3, AGFG1, AHCTF1, AHNAK, AHNAK2, AKAP11, AKAP12, AKAP13, AKAP9, AKT1, ALDOA, ALKBH5, ALS2, ALYREF, AMPD2, ANKLE2, ANKRD13D, ANKRD17, ANKRD28, ANKRD50, ANKS1A, ANKZF1, ANLN, ANXA1, APBB2, ARAP1, ARFGAP1, ARFGEF1, ARFGEF2, ARGLU1, ARHGAP31, ARHGAP32, ARHGAP35, ARHGAP39, ARHGAP5, ARHGDIA, ARHGEF11, ARHGEF12, ARHGEF17, ARHGEF18, ARHGEF2, ARHGEF40, ARHGEF5, ARHGEF6, ARID1A, ARL6IP4, ARMC10, ARMCX3, ARRB1, ASAP1, ASAP2, ASMTL, ATG9A, ATP1A1, ATP2B1, ATRX, ATXN2, ATXN2L, ATXN7L3, B4GALT1, BAD, BAG3, BAG6, BAIAP2L1, BAZ1B, BAZ2A, BCKDHA, BCL6, BCL7B, BCL7C, BCL9, BCL9L, BCLAF1, BET1, BET1L, BIN1, BIRC6, BLVRA, BMI1, BNIP3L, BOD1L1, BRAF, BRCA1, BRD2, BRD3, BRD8, C17orf75, C1orf21, C1orf52, C2CD5, CAD, CADM1, CALR, CALU, CAMK2D, CAMK2G, CAMSAP2, CANX, CAPZB, CARHSP1, CARMIL1, CASC3, CASP3, CASP7, CAST, CAV1, CAVIN1, CAVIN3, CBARP, CCAR2, CCDC124, CCDC86, CCNY, CCNYL1, CD2AP, CD2BP2, CD44, CD99L2, CDC23, CDC26, CDC37, CDC42BPA, CDC42BPB, CDC42EP1, CDC42EP3, CDC42EP4, CDCA8, CDH6, CDK11B, CDK12, CDK13, CDK14, CDK16, CDS2, CDV3, CENPA, CENPC, CEP170, CEP170B, CEP350, CEP43, CEP68, CFL1, CFL2, CGN, CHAF1B, CHAMP1, CHD4, CHD8, CHLSN, CHMP2B, CHMP5, CHRM3, CHTF18, CIC, CIITA, CKAP2, CLASP2, CLCC1, CLINT1, CLMN, CLN3, CLN6, CLTA, CNKSR3, CNN3, CNOT11, CNOT12, CNOT2, CNOT4, CNP, COG1, COLGALT1, COPA, CREB1, CRTC3, CRYAB, CRYBG3, CTNNA1, CTNNA3, CTNNAL1, CTNNB1, CTNND1, CTPS1, CTTN, CTTNBP2NL, CUL4A, CUX1, CWC25, CYBRD1, DAB2, DACT3, DAG1, DBNL, DCP1A, DDB2, DDHD1, DDX10, DDX21, DDX24, DDX47, DDX55, DENND4C, DHCR7, DHX16, DHX29, DHX30, DIDO1, DIP2B, DKC1, DLC1, DLG1, DMAP1, DMXL1, DNAAF6, DNAJB6, DNAJC2, DNAJC6, DNAJC9, DNM1L, DNMBP, DOCK10, DOCK4, DOCK5, DOCK6, DOCK7, DOCK9, DPF2, DPH7, DST, DSTN, DVL3, DYNC1I1, DYNC1I2, DYNC1LI1, DYNC1LI2, EAF1, EBAG9, EDC3, EDC4, EEF1B2, EEF2K, EEIG2, EFR3A, EFR3B, EFTUD2, EGFR, EHBP1, EHD2, EIF2S2, EIF3G, EIF3J, EIF4B, EIF4EBP1, EIF4EBP2, EIF4ENIF1, EIF4G1, EIF4G2, EIF4G3, EIF5B, ELF1, EMD, EML4, EMSY, EPB41L2, EPHA2, EPN2, EPRS1, EPS15, EPS15L1, EPS8, ERBB3, ERCC5, ESF1, ESS2, ESYT2, F11R, FAM110B, FAM114A1, FAM120A, FAM234A, FAM53B, FAM53C, FARP1, FASN, FERMT2, FHIP2B, FIP1L1, FKBP15, FKBP4, FKBP5, FLNC, FMN2, FMNL2, FMNL3, FNDC3A, FNIP1, FOXO3, FRMD4A, FRMD5, FXR1, FXR2, FYTTD1, GAB1, GAPDH, GAPVD1, GATAD2B, GBF1, GCN1, GEMIN5, GLCCI1, GLCE, GOLGA5, GPATCH8, GPSM1, GSTCD, GTF2F1, GTF2I, GTF3C1, GTPBP1, GUCY1A1, GYPC, H1-10, H1-3, H1-5, HABP4, HCFC1, HDAC1, HDAC2, HDGFL2, HDLBP, HEATR6, HECTD4, HERC2, HEXIM2, HIRIP3, HJURP, HLA-A, HMGA1, HMGN1, HNRNPA1, HNRNPA2B1, HNRNPK, HNRNPM, HNRNPU, HNRNPUL2, HPS5, HSP90AA1, HSP90B1, HSPA4, HSPA5, HSPA8, HSPB1, HSPD1, HSPH1, HTATSF1, HTT, HUWE1, HYOU1, IBTK, ICE1, IFI16, IFNAR1, IFNAR2, IFT43, IGF1, ILF3, INCENP, INF2, INO80B, INPP5F, INPPL1, IRF2BP2, IRF2BPL, IRS1, IRS2, ITGA3, ITPR3, ITPRID2, IWS1, JAKMIP2, JMY, JPT1, JUN, JUND, KANK2, KAT5, KCNQ3, KCTD12, KDM4A, KDM5A, KIAA1143, KIAA1671, KIF13B, KIF1B, KIF2C, KIF4A, KLC1, KLC2, KLHDC4, KMT2A, KMT2C, KNOP1, KPNA3, KRCC1, KRI1, KTN1, L1CAM, L3MBTL2, LARP1, LARP4, LARP7, LASP1, LATS1, LEMD2, LIG1, LIMA1, LIMCH1, LIMD1, LMNA, LMO7, LMTK2, LPCAT2, LRBA, LRPAP1, LRRFIP1, LSM14A, LYSMD1, LYST, LZTS1, LZTS2, MACF1, MAF1, MAML2, MAP1A, MAP1B, MAP1S, MAP2, MAP3K11, MAP3K20, MAP3K4, MAP4, MAP4K4, MAP4K5, MAP7D1, MAPK1, MAPK6, MAPK8IP3, MARCKS, MAST4, MATR3, MAVS, MBD3, MCM2, MDFIC, MDN1, MED1, MED24, MEPCE, MFAP1, MFSD6, MICAL3, MICALL2, MIGA2, MINK1, MLLT6, MON1B, MPRIP, MRGBP, MSH6, MTCL2, MTFR1, MTFR1L, MTM1, MTSS2, MTX3, MUS81, MVB12A, MYH10, MYH9, MYO18A, MYO1C, MYO1E, MYO5A, MYO9B, MYOF, N4BP1, NAB2, NAF1, NAGK, NASP, NAV1, NAV3, NBN, NCAPG, NCBP1, NCK1, NCOA2, NCOR1, NCOR2, NDRG1, NDRG2, NEDD4L, NEFL, NEK1, NELFA, NELFB, NELFE, NES, NF1, NF2, NFATC2, NFIC, NFIX, NFRKB, NIBAN1, NIBAN2, NIPBL, NMT1, NOL6, NOP56, NPM1, NR3C1, NRBP1, NRF1, NSD3, NSF, NSL1, NSRP1, NT5C, NUCKS1, NUCLEOLIN, NUFIP2, NUMA1, NUP107, NUP205, NUP214, NUP98, OGA, OGDHL, OGFR, OLFML2A, OSBP, OSBPL3, OSMR, OSTM1, OTUD7B, OXR1, PA2G4, PABIR1, PABIR2, PABPN1, PAGR1, PAK2, PALM2AKAP2, PAM, PAN2, PANK2, PARD3B, PARN, PAXBP1, PAXX, PCBP1, PCDH1, PCM1, PCNP, PCYT1A, PDCD4, PDCL, PDE1C, PDIA3, PDLIM5, PDS5A, PDS5B, PDXDC1, PEA15, PEAK1, PEBP1, PEX1, PGK1, PGRMC1, PGRMC2, PHF2, PHF6, PHF8, PHIP, PHKA2, PHLDA3, PHLDB1, PHLDB2, PHRF1, PI4K2A, PI4KB, PIEZO1, PIK3C3, PJA2, PKM, PKN1, PKP4, PLCB3, PLEC, PLEKHA2, PLEKHA4, PLEKHG1, PLIN3, PNKP, PNN, PNPLA6, POGZ, POLR3E, POMT2, PPAN, PPFIA1, PPFIBP1, PPHLN1, PPID, PPP1R12A, PPP1R12C, PPP1R18, PPP1R3E, PPP1R9B, PPP2R5C, PPP2R5D, PPP4R3A, PPP6R3, PRAG1, PRKAB1, PRKAR1A, PRKAR2A, PRKCD, PRKD1, PRKD2, PRP4K, PRPF38A, PRPF40A, PRRC2A, PRRC2B, PRRC2C, PSIP1, PTK2, PTMS, PTPN12, PTPN14, PUM2, PURB, PUS1, PWP1, PXN, RAB11FIP1, RAB34, RABEP1, RABL6, RAD23B, RAI1, RAI14, RALBP1, RALGAPA1, RALGAPA2, RALGPS2, RALY, RANBP1, RANBP10, RANBP2, RANBP3, RAPH1, RASAL2, RAVER1, RB1, RBBP6, RBM10, RBM15, RBM25, RBM33, RBM34, RBM39, RBMX, RCC1, REEP4, RELCH, REM1, REPIN1, REPS1, REPS2, RETREG2, RETREG3, RFC1, RFTN2, RGCC, RIC8A, RIF1, RILPL1, RIOK2, RNF123, RNF169, RNF20, RNF213, RNF31, RPAP3, RPL23A, RPL30, RPLP2, RPS17, RPS27, RPS3A, RPS6, RPS6KA3, RPTOR, RRAS2, RRM2, RRP1B, RSF1, RSL1D1, RTN4, RUNX1, SACK1H, SAFB2, SAMD4A, SAMHD1, SAMM50, SAP30BP, SART3, SASH1, SBNO1, SCAF1, SCAF11, SCAMP1, SCAMP3, SCARF2, SCRIB, SDF4, SEC22B, SENP3, SENP6, SERBP1, SERPINH1, SETD1A, SETX, SF1, SF3B1, SGTA, SGTB, SH2D4A, SH3BP5L, SH3KBP1, SH3PXD2A, SHROOM2, SHTN1, SIPA1, SIPA1L2, SIRT2, SLC12A4, SLC16A3, SLC23A2, SLC2A1, SLC35F6, SLC6A15, SLC7A11, SLC7A5, SLK, SLTM, SMARCA4, SMARCA5, SMARCC1, SMARCC2, SMC3, SMC5, SMC6, SMN1, SNAPIN, SND1, SNIP1, SNTB1, SNTB2, SNX5, SNX6, SON, SORBS1, SORBS2, SORT1, SOX5, SOX6, SP100, SP140L, SPAG9, SPEN, SPTBN1, SRFBP1, SRGAP2, SRPK2, SRRM1, SRRM2, SRRT, SRSF1, SRSF6, SRSF7, SRSF9, SSH2, SSH3, SSX2IP, STAG2, STARD13, STAT1, STIM1, STIP1, STK10, STK17A, STK24, STMN1, STMN3, STRIP1, STX16, STX6, STX7, STXBP1, STYX, SUB1, SUDS3, SVIL, SYMPK, SYNM, SYNPO, SYNRG, SYPL1, TACC2, TAF7, TAGLN2, TALDO1, TAOK1, TAOK3, TARBP2, TBC1D15, TBC1D4, TBC1D5, TBC1D9B, TBX2, TBX3, TCEA1, TCEAL3, TCF12, TCF25, TCP1, TES, TF, TFAP4, TFIP11, TFPT, TGOLN2, TGS1, THRAP3, TIAM1, TJAP1, TJP1, TJP2, TLN2, TMCC1, TMEM131, TMEM230, TMEM45A, TMEM87A, TMF1, TMOD3, TMPO, TMX4, TNIK, TNRC6B, TNS2, TNS3, TOE1, TOM1L2, TOMM20, TOP2A, TOR1AIP1, TOX2, TP53BP1, TP53BP2, TPD52L2, TPR, TPX2, TRA2A, TRAFD1, TRAPPC8, TRAPPC9, TRIM16, TRIM2, TRIM28, TRIM56, TRIO, TRIP12, TRPS1, TRPT1, TSC22D2, TSC22D4, TSLIG2, TTC1, TTC28, TTF1, TWF1, TXLNA, UBAP2L, UBE2O, UBE3A, UBN1, UBN2, UBR5, UBXN2B, UBXN7, UCKL1, UFD1, UGP2, UPF2, USP16, USP20, USP32, USP39, USP47, USP8, VAMP5, VAPB, VCL, VCP, VDAC1, VDAC2, VIM, VIPAS39, VPS13D, VPS50, VSIR, WAPL, WARS1, WASHC2C, WDFY3, WDR20, WDR33, WDR44, WDR70, WIZ, WRNIP1, XRN2, YAP1, YBX1, YIF1A, YRDC, ZBTB21, ZBTB44, ZC3H13, ZC3H18, ZC3H4, ZC3HAV1, ZC3HC1, ZCCHC17, ZDHHC20, ZDHHC5, ZEB2, ZFP91, ZFR, ZFYVE19, ZMYM4, ZNF106, ZNF358, ZNF608, ZNF609, ZNF638, ZNF84, ZRANB2, ZYX

Column: MSB-14-e7858-s005.xlsx-24_Hsp90ivsCTL-Gene_names_1
Caption: ~7,000 proteins and ~15,500 phosphosites with a localization probability > 0.75 (Dataset EV2 and **EV3**)  Dataset EV3  Click here for additional data file
Genes (1005): AAK1, ABCF1, ABI1, ABL2, ACAP2, ACIN1, ACLY, ADAM17, ADAM9, ADAR, ADCY6, ADD1, ADD3, AFAP1, AFDN, AGAP3, AGFG1, AHCTF1, AHNAK, AHNAK2, AKAP11, AKAP12, AKAP13, AKAP9, AKT1, ALDOA, ALKBH5, ALS2, ALYREF, AMPD2, ANKLE2, ANKRD13D, ANKRD17, ANKRD28, ANKRD50, ANKS1A, ANKZF1, ANLN, ANXA1, ANXA2, APBB2, ARAP1, ARFGAP1, ARFGEF1, ARFGEF2, ARGLU1, ARHGAP31, ARHGAP32, ARHGAP35, ARHGAP39, ARHGAP5, ARHGDIA, ARHGEF11, ARHGEF12, ARHGEF17, ARHGEF18, ARHGEF2, ARHGEF40, ARHGEF5, ARHGEF6, ARID1A, ARL6IP4, ARMC10, ARMCX3, ARRB1, ASAP1, ASAP2, ASMTL, ATG9A, ATP1A1, ATP2B1, ATRX, ATXN2, ATXN2L, ATXN7L3, B4GALT1, BAD, BAG3, BAG6, BAIAP2L1, BAZ1B, BAZ2A, BCKDHA, BCL6, BCL7B, BCL7C, BCL9, BCL9L, BCLAF1, BET1, BET1L, BIN1, BIRC6, BLVRA, BMI1, BNIP3L, BOD1L1, BRAF, BRCA1, BRD2, BRD3, BRD8, C17orf75, C1orf21, C1orf52, C2CD5, CAD, CADM1, CALR, CALU, CAMK2D, CAMK2G, CAMSAP2, CANX, CAPZB, CARHSP1, CARMIL1, CASC3, CASP3, CASP7, CAST, CAV1, CAVIN1, CAVIN3, CBARP, CCAR2, CCDC124, CCDC86, CCNY, CCNYL1, CD2AP, CD2BP2, CD44, CD99L2, CDC23, CDC26, CDC37, CDC42BPA, CDC42BPB, CDC42EP1, CDC42EP3, CDC42EP4, CDCA8, CDH6, CDK11B, CDK12, CDK13, CDK14, CDK16, CDS2, CDV3, CENPA, CENPC, CEP170, CEP170B, CEP350, CEP43, CEP68, CFL1, CFL2, CGN, CHAF1B, CHAMP1, CHD4, CHD8, CHLSN, CHMP2B, CHMP5, CHRM3, CHTF18, CIC, CIITA, CKAP2, CLASP2, CLCC1, CLINT1, CLIP1, CLMN, CLN3, CLN6, CLTA, CNKSR3, CNN3, CNOT11, CNOT12, CNOT2, CNOT4, CNP, COG1, COLGALT1, COPA, CREB1, CRTC3, CRYAB, CRYBG3, CTNNA1, CTNNA3, CTNNAL1, CTNNB1, CTNND1, CTPS1, CTTN, CTTNBP2NL, CUL4A, CUX1, CWC25, CYBRD1, DAB2, DACT3, DAG1, DBNL, DCP1A, DDB2, DDHD1, DDX10, DDX21, DDX24, DDX47, DDX55, DENND4C, DHCR7, DHX16, DHX29, DHX30, DIDO1, DIP2B, DKC1, DLC1, DLG1, DMAP1, DMXL1, DNAAF6, DNAJB6, DNAJC2, DNAJC6, DNAJC9, DNM1L, DNMBP, DOCK10, DOCK4, DOCK5, DOCK6, DOCK7, DOCK9, DPF2, DPH7, DST, DSTN, DVL3, DYNC1I1, DYNC1I2, DYNC1LI1, DYNC1LI2, DYRK1A, EAF1, EBAG9, EDC3, EDC4, EEF1B2, EEF2K, EEIG2, EFR3A, EFR3B, EFTUD2, EGFR, EHBP1, EHD2, EIF2S2, EIF3C, EIF3G, EIF3J, EIF4B, EIF4EBP1, EIF4EBP2, EIF4ENIF1, EIF4G1, EIF4G2, EIF4G3, EIF5B, ELF1, EMD, EML4, EMSY, EPB41L2, EPHA2, EPN2, EPRS1, EPS15, EPS15L1, EPS8, ERBB3, ERCC5, ESF1, ESS2, ESYT2, F11R, FAM110B, FAM114A1, FAM120A, FAM234A, FAM53B, FAM53C, FARP1, FASN, FERMT2, FHIP2B, FIP1L1, FKBP15, FKBP4, FKBP5, FLNC, FMN2, FMNL2, FMNL3, FNDC3A, FNIP1, FOXO3, FRMD4A, FRMD5, FXR1, FXR2, FYTTD1, GAB1, GAPDH, GAPVD1, GATAD2B, GBF1, GCN1, GEMIN5, GLCCI1, GLCE, GOLGA5, GPATCH8, GPSM1, GSTCD, GTF2F1, GTF2I, GTF3C1, GTPBP1, GUCY1A1, GYPC, H1-10, H1-3, H1-5, HABP4, HCFC1, HDAC1, HDAC2, HDGFL2, HDLBP, HEATR6, HECTD4, HERC2, HEXIM2, HIRIP3, HJURP, HLA-A, HLA-DRB1, HMGA1, HMGN1, HNRNPA1, HNRNPA2B1, HNRNPK, HNRNPM, HNRNPU, HNRNPUL2, HPS5, HSP90AA1, HSP90AB1, HSP90B1, HSPA1B, HSPA4, HSPA5, HSPA8, HSPB1, HSPD1, HSPH1, HTATSF1, HTT, HUWE1, HYOU1, IBTK, ICE1, IFI16, IFNAR1, IFNAR2, IFT43, IGF1, ILF3, INCENP, INF2, INO80B, INPP5F, INPPL1, IRF2BP2, IRF2BPL, IRS1, IRS2, ITGA3, ITPR3, ITPRID2, IWS1, JAKMIP2, JMY, JPT1, JUN, JUND, KANK2, KAT5, KCNQ3, KCTD12, KDM4A, KDM5A, KIAA1143, KIAA1671, KIF13B, KIF1B, KIF2C, KIF4A, KLC1, KLC2, KLHDC4, KMT2A, KMT2C, KNOP1, KPNA3, KRCC1, KRI1, KTN1, L1CAM, L3MBTL2, LARP1, LARP4, LARP7, LASP1, LATS1, LEMD2, LIG1, LIMA1, LIMCH1, LIMD1, LMNA, LMNB1, LMO7, LMTK2, LPCAT2, LRBA, LRPAP1, LRRFIP1, LSM14A, LYSMD1, LYST, LZTS1, LZTS2, MACF1, MAF1, MAML2, MAP1A, MAP1B, MAP1S, MAP2, MAP3K11, MAP3K20, MAP3K4, MAP4, MAP4K4, MAP4K5, MAP7D1, MAPK1, MAPK6, MAPK8IP3, MARCKS, MAST4, MATR3, MAVS, MBD3, MCM2, MDFIC, MDN1, MED1, MED24, MEPCE, MFAP1, MFSD6, MIA2, MICAL3, MICALL2, MIGA2, MINK1, MLLT6, MON1B, MPRIP, MRGBP, MSH6, MTCL2, MTFR1, MTFR1L, MTM1, MTSS2, MTX3, MUS81, MVB12A, MYH10, MYH9, MYO18A, MYO1C, MYO1E, MYO5A, MYO9B, MYOF, N4BP1, NAB2, NAF1, NAGK, NASP, NAV1, NAV3, NBN, NCAPG, NCBP1, NCK1, NCOA2, NCOR1, NCOR2, NDRG1, NDRG2, NEDD4L, NEFL, NEK1, NELFA, NELFB, NELFE, NES, NF1, NF2, NFATC2, NFIC, NFIX, NFRKB, NIBAN1, NIBAN2, NIPBL, NMT1, NOL6, NOP56, NPM1, NR3C1, NRBP1, NRF1, NSD3, NSF, NSL1, NSRP1, NT5C, NUCKS1, NUCLEOLIN, NUFIP2, NUMA1, NUP107, NUP205, NUP214, NUP98, OGA, OGDHL, OGFR, OLFML2A, OSBP, OSBPL3, OSMR, OSTM1, OTUD7B, OXR1, PA2G4, PABIR1, PABIR2, PABPN1, PAGR1, PAK2, PALM2AKAP2, PAM, PAN2, PANK2, PARD3B, PARN, PAXBP1, PAXX, PCBP1, PCDH1, PCDHGA10, PCM1, PCNP, PCYT1A, PDCD4, PDCL, PDE1C, PDHA1, PDIA3, PDLIM5, PDPK1, PDS5A, PDS5B, PDXDC1, PEA15, PEAK1, PEBP1, PEX1, PGK1, PGRMC1, PGRMC2, PHF2, PHF6, PHF8, PHIP, PHKA2, PHLDA3, PHLDB1, PHLDB2, PHRF1, PI4K2A, PI4KB, PIEZO1, PIK3C3, PJA2, PKM, PKN1, PKP4, PLCB3, PLEC, PLEKHA2, PLEKHA4, PLEKHG1, PLIN3, PNKP, PNN, PNPLA6, POGZ, POLR3E, POMT2, PPAN, PPFIA1, PPFIBP1, PPHLN1, PPID, PPP1R12A, PPP1R12C, PPP1R18, PPP1R3E, PPP1R9B, PPP2R5C, PPP2R5D, PPP4R3A, PPP6R3, PRAG1, PRKAB1, PRKAR1A, PRKAR2A, PRKCD, PRKD1, PRKD2, PRKD3, PRP4K, PRPF38A, PRPF40A, PRRC2A, PRRC2B, PRRC2C, PSIP1, PTK2, PTMS, PTPN12, PTPN14, PUM2, PURB, PUS1, PWP1, PXN, R3HDM1, RAB11FIP1, RAB34, RABEP1, RABL6, RAD23B, RAI1, RAI14, RALBP1, RALGAPA1, RALGAPA2, RALGPS2, RALY, RANBP1, RANBP10, RANBP2, RANBP3, RAPH1, RASAL2, RAVER1, RB1, RBBP6, RBM10, RBM15, RBM25, RBM33, RBM34, RBM39, RBMX, RCAN3, RCC1, REEP4, RELCH, REM1, REPIN1, REPS1, REPS2, RETREG2, RETREG3, RFC1, RFTN2, RGCC, RGPD1, RIC8A, RIF1, RILPL1, RIOK2, RNF123, RNF169, RNF20, RNF213, RNF31, RPAP3, RPL23A, RPL30, RPLP0, RPLP2, RPS10, RPS17, RPS27, RPS27A, RPS3A, RPS6, RPS6KA3, RPTOR, RRAS2, RRM2, RRP1B, RSF1, RSL1D1, RTN4, RUNX1, SACK1H, SAFB2, SAMD4A, SAMHD1, SAMM50, SAP30BP, SART3, SASH1, SBNO1, SCAF1, SCAF11, SCAMP1, SCAMP3, SCARF2, SCRIB, SDF4, SEC22B, SENP3, SENP6, SEPTIN5, SEPTIN9, SERBP1, SERPINH1, SETD1A, SETX, SF1, SF3B1, SGTA, SGTB, SH2D4A, SH3BP5L, SH3KBP1, SH3PXD2A, SHROOM2, SHTN1, SIPA1, SIPA1L2, SIRT2, SLC12A4, SLC16A3, SLC23A2, SLC2A1, SLC35F6, SLC6A15, SLC7A11, SLC7A5, SLK, SLTM, SMARCA4, SMARCA5, SMARCC1, SMARCC2, SMC3, SMC5, SMC6, SMN1, SNAPIN, SND1, SNIP1, SNTB1, SNTB2, SNX5, SNX6, SON, SORBS1, SORBS2, SORT1, SOX5, SOX6, SP100, SP140L, SPAG9, SPEN, SPTBN1, SRFBP1, SRGAP2, SRPK2, SRRM1, SRRM2, SRRT, SRSF1, SRSF6, SRSF7, SRSF9, SSH2, SSH3, SSX2IP, ST13, STAG2, STARD13, STAT1, STIM1, STIP1, STK10, STK17A, STK24, STMN1, STMN3, STRIP1, STX16, STX6, STX7, STXBP1, STYX, SUB1, SUDS3, SVIL, SYMPK, SYNM, SYNPO, SYNRG, SYPL1, TACC2, TAF7, TAGLN2, TALDO1, TAOK1, TAOK3, TARBP2, TBC1D15, TBC1D4, TBC1D5, TBC1D9B, TBX2, TBX3, TCEA1, TCEAL3, TCF12, TCF25, TCP1, TES, TF, TFAP4, TFIP11, TFPT, TGOLN2, TGS1, THRAP3, TIAM1, TJAP1, TJP1, TJP2, TLN2, TMCC1, TMEM131, TMEM230, TMEM45A, TMEM87A, TMF1, TMOD3, TMPO, TMX4, TNIK, TNRC6B, TNS2, TNS3, TOE1, TOM1L2, TOMM20, TOP2A, TOR1AIP1, TOX2, TP53BP1, TP53BP2, TPD52L2, TPR, TPX2, TRA2A, TRAFD1, TRAPPC8, TRAPPC9, TRIM16, TRIM2, TRIM28, TRIM56, TRIO, TRIP12, TRPS1, TRPT1, TSC22D2, TSC22D4, TSLIG2, TTC1, TTC28, TTF1, TUBA1B, TWF1, TXLNA, UBAP2L, UBE2O, UBE3A, UBN1, UBN2, UBR5, UBXN2B, UBXN7, UCKL1, UFD1, UGP2, UPF2, USP16, USP20, USP32, USP39, USP47, USP8, VAMP2, VAMP5, VAPB, VCL, VCP, VDAC1, VDAC2, VIM, VIPAS39, VPS13D, VPS50, VSIR, WAPL, WARS1, WASHC2C, WDFY3, WDR20, WDR33, WDR44, WDR70, WIZ, WRNIP1, XRN2, YAP1, YBX1, YIF1A, YRDC, ZBTB21, ZBTB44, ZC3H13, ZC3H18, ZC3H4, ZC3HAV1, ZC3HC1, ZCCHC17, ZDHHC20, ZDHHC5, ZEB2, ZFP36L2, ZFP91, ZFR, ZFYVE19, ZMYM4, ZNF106, ZNF358, ZNF608, ZNF609, ZNF638, ZNF84, ZRANB2, ZYX

Column: MSB-14-e7858-s005.xlsx-24_BRAFi_Hsp90ivsBRAFi-Gene_names
Caption: ~7,000 proteins and ~15,500 phosphosites with a localization probability > 0.75 (Dataset EV2 and **EV3**)  Dataset EV3  Click here for additional data file
Genes (909): AAK1, ABCC1, ABCF1, ABL2, ABLIM3, ACIN1, ACLY, ACOX1, ACSS2, ADAM22, ADAM9, ADD1, ADD3, AFAP1, AFDN, AFF4, AHNAK, AKAP11, AKAP12, AKAP13, AKT1, ALDOA, ALG3, ALKBH5, ALYREF, AMPD2, ANK3, ANKRD12, ANKRD17, ANKS1A, ANLN, ANTXR1, ANXA1, APBB2, APP, ARAP1, ARFGAP1, ARFGEF1, ARFGEF2, ARHGAP21, ARHGAP23, ARHGAP29, ARHGAP32, ARHGAP45, ARHGAP5, ARHGEF12, ARHGEF17, ARHGEF18, ARHGEF2, ARHGEF40, ARHGEF7, ARID1A, ARID4B, ARK2N, ARMC10, ARMCX3, ARRB1, ASAP1, ASMTL, ATF2, ATL1, ATN1, ATP1A1, ATP2A2, ATRX, BAG6, BAIAP2L1, BBX, BCL2L12, BCL6, BCL7C, BCL9, BCL9L, BCLAF1, BCOR, BET1, BET1L, BIN1, BLOC1S3, BMI1, BMP2K, BPTF, BRAF, BTAF1, BUD13, BYSL, C12orf43, C1orf21, C1orf35, C2CD2L, C2CD5, C9orf78, CAD, CALR, CALU, CAMK4, CAMSAP1, CAMSAP2, CANX, CAPZB, CARHSP1, CARMIL1, CASC3, CAV1, CAV2, CAVIN1, CAVIN3, CBFB, CBX3, CBY1, CCAR2, CCDC102A, CCDC86, CCDC93, CCDC9B, CCNY, CD2AP, CD44, CDC26, CDC37, CDC42BPA, CDC42BPB, CDC42EP3, CDC42EP4, CDC5L, CDCA3, CDK11B, CDK12, CDK13, CDK14, CDR2, CENPA, CEP131, CEP170, CEP250, CERS2, CERT1, CFAP410, CFL1, CHAMP1, CHD6, CHRM3, CIC, CKAP4, CLASP1, CLASP2, CLCC1, CLCN7, CLIC1, CLINT1, CLTA, CNOT11, CNOT12, CNP, CNR1, COIL, CPD, CPEB4, CRTC3, CRYBG3, CSDE1, CSTF2T, CTIF, CTNNA3, CTNND1, CTPS1, CTR9, CTTN, CTTNBP2NL, CTU2, CUL4B, CUX1, CWC25, DAB2, DAG1, DBN1, DBNL, DCAF8, DCLK1, DCP1A, DDA1, DDX10, DDX20, DDX21, DDX24, DEK, DENND1A, DENND4A, DENND4C, DEPDC7, DFFA, DGCR8, DHX16, DIDO1, DKC1, DLC1, DLG5, DLGAP4, DMXL1, DNAJB6, DNAJC2, DNAJC25, DNAJC9, DOCK10, DOCK5, DOCK6, DOCK7, DOCK9, DPF2, DRP2, DST, DSTN, DTD1, DUT, DVL3, DYNC1I2, EAF1, EDC3, EEF1AKMT1, EEF1B2, EGFR, EGLN1, EHBP1, EHBP1L1, EHMT2, EIF1, EIF2A, EIF2S2, EIF3G, EIF4B, EIF4EBP1, EIF4EBP2, EIF5B, ELF1, ELOA, EML4, EMSY, EP400, EPB41, EPHA2, EPN2, EPRS1, EPS15, EPS8, ERICH1, ESF1, ETV6, EVA1A, EXOC1, EXOC4, F2R, FAM110B, FAM114A1, FAM171A1, FAM193A, FAM53C, FARP1, FARP2, FCHO2, FERMT2, FGD1, FHDC1, FLCN, FLNC, FOSL2, FOXK2, FOXO3, FRYL, FUNDC2, FXR2, FYN, FYTTD1, GAB1, GAPDH, GAPVD1, GATAD2B, GBF1, GFPT1, GIT1, GJA1, GLCCI1, GLCE, GOLM1, GPATCH2, GPATCH2L, GPATCH8, GPHN, GRAMD2B, GSN, GTF2B, GTF3C1, GTF3C2, GTF3C4, GTPBP4, H1-3, H1-5, HABP4, HCFC1, HDAC9, HDGF, HDGFL2, HDLBP, HECTD4, HEXIM2, HIRIP3, HLA-A, HLA-B, HMGA1, HMGN1, HMOX1, HNRNPA2B1, HNRNPK, HNRNPLL, HNRNPM, HNRNPUL2, HSP90AA1, HSP90B1, HSPA4, HSPB1, HSPBP1, HSPD1, HSPH1, HTATSF1, HTT, HUWE1, HYCC1, HYOU1, IBTK, ICE1, IFI16, IFT54, IGF2BP2, IGF2R, IL1RAP, ILF3, IRF2BPL, IRS1, IRS2, ITGB1, ITGB8, ITPR3, ITPRID2, ITSN1, IWS1, JDP2, JMY, JPH1, JUN, KANSL3, KATNA1, KCTD12, KDM2B, KIF13B, KIF1B, KIF23, KIF2C, KIRREL1, KLC1, KLC2, KLHDC4, KRCC1, KSR1, KTN1, L1CAM, LAMB1, LARP1, LARP7, LEMD2, LEO1, LGALS3BP, LIG1, LIG3, LIMA1, LIMCH1, LIMD1, LMBRD2, LMNA, LMO7, LMTK2, LOXL4, LPCAT2, LPXN, LRP1, LRWD1, LSM14A, LUC7L3, LUZP1, LZTS1, M6PR, MACIR, MAFK, MAGED2, MAML2, MAP1A, MAP1B, MAP1S, MAP2, MAP2K2, MAP3K20, MAP4, MAP4K4, MAP7D1, MARCKS, MARK3, MAST2, MAST4, MATR3, MAVS, MBD3, MBOAT1, MBOAT2, MCAM, MCC, MDFIC, MDN1, MECP2, MED24, MEPCE, METAP2, MFAP1, MGRN1, MIA3, MID1, MINK1, MLLT11, MORC2, MPRIP, MRGBP, MSH6, MSN, MTDH, MTM1, MTSS2, MTUS1, MTX3, MVB12A, MYBBP1A, MYH10, MYLK, MYO18A, MYO9B, MYOF, NAA15, NAB2, NAP1L1, NAP1L4, NAV1, NAV3, NBN, NBR1, NCAM1, NCBP1, NCK1, NCOA7, NCOR1, NCOR2, NDRG1, NDRG2, NECTIN3, NEK1, NELFA, NEMF, NES, NF1, NF2, NFATC2, NFIC, NFIX, NFKB1, NGDN, NHSL1, NIBAN1, NIBAN2, NIPBL, NKAP, NMT1, NOC2L, NOL8, NOP2, NOP56, NOP58, NOTCH2, NR3C1, NRBP1, NRDC, NRF1, NSD1, NSF, NSFL1C, NSRP1, NSUN2, NT5C, NUCB1, NUCKS1, NUCLEOLIN, NUFIP2, NUMA1, NUMB, NUP107, NUP153, NUP205, NUP98, OBI1, OCIAD1, OGA, OGFR, OSBP, OSBPL3, OSBPL9, OSTF1, OSTM1, OTUD4, OXR1, PABIR1, PAK1, PAK2, PALM2AKAP2, PAN3, PARD3B, PARN, PAXX, PBRM1, PCBP1, PCDH1, PCDH7, PCDHGC3, PCF11, PCM1, PCNP, PDCD4, PDE1C, PDIA4, PDLIM4, PDS5B, PDZRN3, PEA15, PEAK1, PEX1, PEX5L, PFKFB2, PGRMC1, PGRMC2, PHC3, PHF14, PHF3, PHF6, PHIP, PHLDB2, PHRF1, PI4K2A, PIEZO1, PITPNM2, PJA1, PJA2, PKN1, PKP2, PKP4, PLCL1, PLEC, PLEKHA2, PLEKHA4, PLEKHA5, PLEKHG1, PLEKHM2, PLIN3, PLP1, PLPP7, PML, PNN, PNPLA2, POLDIP3, POLR3E, POM121C, PPFIA1, PPFIBP1, PPFIBP2, PPP1R12A, PPP1R12B, PPP1R12C, PPP1R18, PPP1R35, PPP1R9B, PPP4R3A, PRAG1, PRCC, PRKAR1A, PRKAR1B, PRKAR2A, PRKCD, PRKD1, PRP4K, PRR12, PRRC2A, PRRC2B, PRRC2C, PRUNE2, PTK2, PTPN12, PTPN14, PTPRZ1, PUM2, PWP1, QSER1, RAB11FIP2, RAB34, RABGEF1, RABL6, RAD23A, RAD50, RAD54L2, RAF1, RAI14, RALGAPA1, RALGAPA2, RALGPS2, RANBP10, RANBP2, RANGAP1, RAPH1, RASA3, RAVER1, RBIS, RBM10, RBM14, RBM28, RBM39, RBM6, RBM8A, RBMX, RBMX2, RCN1, RCN2, REEP4, RELB, RELCH, REM1, REPS1, RERE, RETREG3, RGPD5, RICTOR, RIF1, RIPK2, RNF113A, RNF130, RNF31, ROCK1, RPL23A, RPL27A, RPS17, RPS27, RPS3, RPS6, RPS6KA3, RPS6KC1, RPTOR, RRBP1, RRM2, RRP1B, RRP8, RSF1, RSRC2, RTN3, SAFB, SAFB2, SAMD4B, SASH1, SBNO1, SCAF1, SCAF11, SCAF8, SCAMP1, SCAMP2, SCAMP4, SCARF2, SCG2, SCN9A, SCRIB, SCYL2, SDF4, SEC16A, SEC22B, SEL1L, SEMA4C, SENP3, SEPTIN7, SERBP1, SERPINH1, SETD1A, SF3A3, SF3B1, SF3B2, SH3GL1, SH3KBP1, SH3PXD2A, SH3PXD2B, SHROOM2, SIN3A, SIPA1, SIPA1L2, SLC12A2, SLC23A2, SLC26A2, SLC2A1, SLC2A13, SLC35A5, SLC7A11, SLC7A6OS, SLC9A1, SLTM, SMARCA4, SMARCA5, SMARCAD1, SMARCC2, SMARCD2, SMARCE1, SMC5, SMN1, SNAPIN, SNIP1, SNTB1, SNTB2, SNX1, SNX5, SNX9, SON, SORBS1, SORBS2, SOX10, SP3, SPAG9, SPATA18, SPATS2L, SPECC1, SPEN, SPINDOC, SPRED1, SPTBN1, SRFBP1, SRPK2, SRRM1, SRRM2, SRRT, SRSF1, SRSF4, SRSF7, SRSF9, SSR3, STARD13, STAU1, STAU2, STBD1, STIM1, STIM2, STK10, STK11IP, STMN1, STOML2, STRN4, STX10, STX7, STYX, SUCO, SUDS3, SUGP2, SUPT16H, SURF2, SVIL, SYDE2, SYNM, SYNPO, SYNPO2, SYNRG, SZRD1, TAF7, TALDO1, TANC2, TAOK1, TAOK3, TASOR, TBC1D15, TBC1D22B, TBC1D2B, TBC1D4, TBC1D5, TBC1D9B, TCEAL4, TCF4, TCOF1, TERF2IP, TF, TFPI2, TGOLN2, TGS1, THOC5, THRAP3, TIAM1, TJAP1, TJP1, TJP2, TLE3, TLN1, TMBIM1, TMEM230, TMEM87A, TMF1, TMPO, TMX4, TNC, TNIK, TNRC18, TNRC6A, TNRC6B, TNS2, TNS3, TOE1, TOMM22, TOP1, TOP2A, TOP2B, TOR1AIP1, TOR1AIP2, TP53BP1, TPD52L2, TPR, TRA2A, TRAFD1, TRAPPC8, TRIM2, TRIM22, TRIM25, TRIM28, TRIO, TRIP10, TRIP12, TRIR, TRMT112, TRPM7, TRPS1, TRPT1, TRPV2, TSC1, TSC22D2, TSC22D4, TSSC4, TTC1, TTC28, TVP23B, UBAP2L, UBE3A, UBN2, UCHL3, URI1, USP24, USP32, USP47, USP48, UTP18, UTP20, VCL, VCP, VCY, VDAC1, VDAC2, VIM, VPS13D, VPS26B, VSIR, WARS1, WASHC2C, WBP1L, WDFY3, WDR20, WDR26, WDR44, WDR59, WTAP, WWC2, XPC, XRCC1, XRCC6, YAP1, YBX1, YEATS2, YIF1A, YTHDC1, YTHDF2, YWHAE, ZBTB21, ZBTB7A, ZC3H13, ZC3H18, ZC3H4, ZC3HAV1, ZC3HC1, ZCCHC8, ZDHHC5, ZFYVE16, ZFYVE19, ZKSCAN1, ZMYM3, ZMYM4, ZNF148, ZNF358, ZNF513, ZNF638, ZNHIT3, ZRANB2, ZYX

Column: MSB-14-e7858-s005.xlsx-24_BRAFi_Hsp90ivsBRAFi-Gene_names_1
Caption: ~7,000 proteins and ~15,500 phosphosites with a localization probability > 0.75 (Dataset EV2 and **EV3**)  Dataset EV3  Click here for additional data file
Genes (932): AAK1, ABCC1, ABCF1, ABL2, ABLIM3, ACIN1, ACLY, ACOX1, ACSS2, ACTB, ADAM22, ADAM9, ADD1, ADD3, AFAP1, AFDN, AFF4, AHNAK, AKAP11, AKAP12, AKAP13, AKT1, ALDOA, ALG3, ALKBH5, ALYREF, AMPD2, ANK3, ANKRD12, ANKRD17, ANKS1A, ANLN, ANTXR1, ANXA1, ANXA2, APBB2, APP, ARAP1, ARFGAP1, ARFGEF1, ARFGEF2, ARHGAP21, ARHGAP23, ARHGAP29, ARHGAP32, ARHGAP45, ARHGAP5, ARHGEF12, ARHGEF17, ARHGEF18, ARHGEF2, ARHGEF40, ARHGEF7, ARID1A, ARID4B, ARK2N, ARMC10, ARMCX3, ARRB1, ASAP1, ASMTL, ATF2, ATL1, ATN1, ATP1A1, ATP2A2, ATRX, BAG6, BAIAP2L1, BBX, BCL2L12, BCL6, BCL7C, BCL9, BCL9L, BCLAF1, BCOR, BET1, BET1L, BIN1, BLOC1S3, BMI1, BMP2K, BPTF, BRAF, BTAF1, BUD13, BYSL, C12orf43, C1orf21, C1orf35, C2CD2L, C2CD5, C9orf78, CAD, CALR, CALU, CAMK4, CAMSAP1, CAMSAP2, CANX, CAPZB, CARHSP1, CARMIL1, CASC3, CAV1, CAV2, CAVIN1, CAVIN3, CBFB, CBX3, CBY1, CCAR2, CCDC102A, CCDC86, CCDC93, CCDC9B, CCNY, CD2AP, CD44, CDC26, CDC37, CDC42BPA, CDC42BPB, CDC42EP3, CDC42EP4, CDC5L, CDCA3, CDK11B, CDK12, CDK13, CDK14, CDK2, CDR2, CENPA, CEP131, CEP170, CEP250, CERS2, CERT1, CFAP410, CFL1, CHAMP1, CHD6, CHRM3, CIC, CKAP4, CLASP1, CLASP2, CLCC1, CLCN7, CLIC1, CLINT1, CLTA, CNOT11, CNOT12, CNP, CNR1, COIL, CPD, CPEB4, CRTC3, CRYBG3, CSDE1, CSTF2T, CTIF, CTNNA3, CTNND1, CTPS1, CTR9, CTTN, CTTNBP2NL, CTU2, CUL4B, CUX1, CWC25, DAB2, DAG1, DBN1, DBNL, DCAF8, DCLK1, DCP1A, DDA1, DDX10, DDX20, DDX21, DDX24, DEK, DENND1A, DENND4A, DENND4C, DEPDC7, DFFA, DGCR8, DHX16, DIDO1, DKC1, DLC1, DLG5, DLGAP4, DMXL1, DNAJB6, DNAJC2, DNAJC25, DNAJC9, DOCK10, DOCK5, DOCK6, DOCK7, DOCK9, DPF2, DRP2, DST, DSTN, DTD1, DUT, DVL3, DYNC1I2, DYRK1A, EAF1, EDC3, EEF1A1, EEF1AKMT1, EEF1B2, EGFR, EGLN1, EHBP1, EHBP1L1, EHMT2, EIF1, EIF2A, EIF2S2, EIF3C, EIF3G, EIF4B, EIF4EBP1, EIF4EBP2, EIF5B, ELF1, ELOA, EML4, EMSY, EP400, EPB41, EPHA2, EPN2, EPRS1, EPS15, EPS8, ERICH1, ESF1, ETV6, EVA1A, EXOC1, EXOC4, F2R, FAM110B, FAM114A1, FAM120A, FAM171A1, FAM193A, FAM53C, FARP1, FARP2, FCHO2, FERMT2, FGD1, FHDC1, FLCN, FLNC, FOSL2, FOXK2, FOXO3, FRYL, FUNDC2, FXR2, FYN, FYTTD1, GAB1, GAPDH, GAPVD1, GATAD2B, GBF1, GFPT1, GIT1, GJA1, GLCCI1, GLCE, GOLM1, GPATCH2, GPATCH2L, GPATCH8, GPHN, GRAMD2B, GSN, GTF2B, GTF3C1, GTF3C2, GTF3C4, GTPBP4, H1-3, H1-5, HABP4, HCFC1, HDAC9, HDGF, HDGFL2, HDLBP, HECTD4, HEXIM2, HIRIP3, HLA-A, HLA-B, HMGA1, HMGN1, HMOX1, HNRNPA1, HNRNPA2B1, HNRNPK, HNRNPLL, HNRNPM, HNRNPUL2, HSP90AA1, HSP90B1, HSPA1B, HSPA4, HSPB1, HSPBP1, HSPD1, HSPH1, HTATSF1, HTT, HUWE1, HYCC1, HYOU1, IBTK, ICE1, IFI16, IFT54, IGF2BP2, IGF2R, IL1RAP, ILF3, IRF2BPL, IRS1, IRS2, ITGB1, ITGB8, ITPR3, ITPRID2, ITSN1, IWS1, JDP2, JMY, JPH1, JUN, KANSL3, KATNA1, KCTD12, KDM2B, KIF13B, KIF1B, KIF23, KIF2C, KIRREL1, KLC1, KLC2, KLHDC4, KRCC1, KSR1, KTN1, L1CAM, LAMB1, LARP1, LARP7, LEMD2, LEO1, LGALS3BP, LIG1, LIG3, LIMA1, LIMCH1, LIMD1, LMBRD2, LMNA, LMNB1, LMO7, LMTK2, LOXL4, LPCAT2, LPXN, LRP1, LRWD1, LSM14A, LUC7L3, LUZP1, LZTS1, M6PR, MACIR, MAFK, MAGED2, MAGOHB, MAML2, MAP1A, MAP1B, MAP1S, MAP2, MAP2K2, MAP3K20, MAP4, MAP4K4, MAP7D1, MARCKS, MARK3, MAST2, MAST4, MATR3, MAVS, MBD3, MBOAT1, MBOAT2, MCAM, MCC, MDFIC, MDN1, MECP2, MED24, MEPCE, METAP2, MFAP1, MGRN1, MIA3, MID1, MINK1, MLLT11, MORC2, MPRIP, MRGBP, MSH6, MSN, MTDH, MTM1, MTSS2, MTUS1, MTX3, MVB12A, MYBBP1A, MYH10, MYLK, MYO18A, MYO9B, MYOF, NAA15, NAB2, NAP1L1, NAP1L4, NAV1, NAV3, NBN, NBR1, NCAM1, NCBP1, NCK1, NCOA7, NCOR1, NCOR2, NDRG1, NDRG2, NECTIN3, NEK1, NELFA, NEMF, NES, NF1, NF2, NFATC2, NFIC, NFIX, NFKB1, NGDN, NHSL1, NIBAN1, NIBAN2, NIPBL, NKAP, NME1, NME2, NMT1, NOC2L, NOL8, NOP2, NOP56, NOP58, NOTCH2, NR3C1, NRBP1, NRDC, NRF1, NSD1, NSF, NSFL1C, NSRP1, NSUN2, NT5C, NUCB1, NUCKS1, NUCLEOLIN, NUFIP2, NUMA1, NUMB, NUP107, NUP153, NUP205, NUP98, OBI1, OCIAD1, OGA, OGFR, OSBP, OSBPL3, OSBPL9, OSTF1, OSTM1, OTUD4, OXR1, PABIR1, PAK1, PAK2, PALM2AKAP2, PAN3, PARD3B, PARN, PAXX, PBRM1, PCBP1, PCDH1, PCDH7, PCDHGC3, PCF11, PCM1, PCNP, PCYT1A, PDCD4, PDE1C, PDHA1, PDIA4, PDLIM4, PDPK1, PDS5B, PDZRN3, PEA15, PEAK1, PEX1, PEX5L, PFKFB2, PGRMC1, PGRMC2, PHC3, PHF14, PHF3, PHF6, PHIP, PHLDB2, PHRF1, PI4K2A, PIEZO1, PITPNM2, PJA1, PJA2, PKN1, PKP2, PKP4, PLCL1, PLEC, PLEKHA2, PLEKHA4, PLEKHA5, PLEKHG1, PLEKHM2, PLIN3, PLP1, PLPP7, PML, PNN, PNPLA2, POLDIP3, POLR3E, POM121C, PPFIA1, PPFIBP1, PPFIBP2, PPP1R12A, PPP1R12B, PPP1R12C, PPP1R18, PPP1R2, PPP1R35, PPP1R9B, PPP4R3A, PRAG1, PRCC, PRKAR1A, PRKAR1B, PRKAR2A, PRKCD, PRKD1, PRKD3, PRP4K, PRR12, PRRC2A, PRRC2B, PRRC2C, PRUNE2, PTK2, PTPN12, PTPN14, PTPRZ1, PUM2, PWP1, QSER1, RAB11FIP2, RAB34, RABGEF1, RABL6, RAD23A, RAD50, RAD54L2, RAF1, RAI14, RALGAPA1, RALGAPA2, RALGPS2, RANBP10, RANBP2, RANGAP1, RAPH1, RASA3, RAVER1, RBIS, RBM10, RBM14, RBM28, RBM39, RBM6, RBM8A, RBMX, RBMX2, RCAN3, RCN1, RCN2, REEP4, RELB, RELCH, REM1, REPS1, RERE, RETREG3, RGPD5, RICTOR, RIF1, RIPK2, RNF113A, RNF130, RNF31, ROCK1, RPL23A, RPL27A, RPS10, RPS17, RPS27, RPS27A, RPS3, RPS6, RPS6KA3, RPS6KC1, RPTOR, RRBP1, RRM2, RRP1B, RRP8, RSF1, RSRC2, RTN3, SAFB, SAFB2, SAMD4B, SASH1, SBNO1, SCAF1, SCAF11, SCAF8, SCAMP1, SCAMP2, SCAMP4, SCARF2, SCG2, SCN9A, SCRIB, SCYL2, SDF4, SEC16A, SEC22B, SEL1L, SEMA4C, SENP3, SERBP1, SERPINH1, SETD1A, SF3A3, SF3B1, SF3B2, SH3GL1, SH3KBP1, SH3PXD2A, SH3PXD2B, SHROOM2, SIN3A, SIPA1, SIPA1L2, SLC12A2, SLC23A2, SLC26A2, SLC2A1, SLC2A13, SLC35A5, SLC7A11, SLC7A6OS, SLC9A1, SLTM, SMARCA4, SMARCA5, SMARCAD1, SMARCC2, SMARCD2, SMARCE1, SMC5, SMN1, SNAPIN, SNIP1, SNTB1, SNTB2, SNX1, SNX5, SNX9, SON, SORBS1, SORBS2, SOX10, SP3, SPAG9, SPATA18, SPATS2L, SPECC1, SPEN, SPINDOC, SPRED1, SPTBN1, SRFBP1, SRPK2, SRRM1, SRRM2, SRRT, SRSF1, SRSF4, SRSF7, SRSF9, SSR3, ST13, STARD13, STAU1, STAU2, STBD1, STIM1, STIM2, STK10, STK11IP, STMN1, STOML2, STRN4, STX10, STX7, STYX, SUCO, SUDS3, SUGP2, SUPT16H, SURF2, SVIL, SYDE2, SYNM, SYNPO, SYNPO2, SYNRG, SZRD1, TAF7, TALDO1, TANC2, TAOK1, TAOK3, TASOR, TBC1D15, TBC1D22B, TBC1D2B, TBC1D4, TBC1D5, TBC1D9B, TCEAL4, TCF4, TCOF1, TERF2IP, TF, TFPI2, TGOLN2, TGS1, THOC5, THRAP3, TIAM1, TJAP1, TJP1, TJP2, TLE3, TLN1, TMBIM1, TMEM230, TMEM87A, TMF1, TMPO, TMX4, TNC, TNIK, TNRC18, TNRC6A, TNRC6B, TNS2, TNS3, TOE1, TOMM22, TOP1, TOP2A, TOP2B, TOR1AIP1, TOR1AIP2, TP53BP1, TPD52L2, TPR, TRA2A, TRAFD1, TRAPPC8, TRIM2, TRIM22, TRIM25, TRIM28, TRIO, TRIP10, TRIP12, TRIR, TRMT112, TRPM7, TRPS1, TRPT1, TRPV2, TSC1, TSC22D2, TSC22D4, TSSC4, TTC1, TTC28, TVP23B, UBAP2L, UBE3A, UBN2, UCHL3, URI1, USP24, USP32, USP47, USP48, UTP18, UTP20, VAMP2, VCL, VCP, VCY, VDAC1, VDAC2, VIM, VPS13D, VPS26B, VSIR, WARS1, WASHC2C, WBP1L, WDFY3, WDR20, WDR26, WDR44, WDR59, WTAP, WWC2, XPC, XRCC1, XRCC6, YAP1, YBX1, YEATS2, YIF1A, YTHDC1, YTHDF2, YWHAE, ZBTB21, ZBTB7A, ZC3H13, ZC3H18, ZC3H4, ZC3HAV1, ZC3HC1, ZCCHC8, ZDHHC5, ZFP36L2, ZFYVE16, ZFYVE19, ZKSCAN1, ZMYM3, ZMYM4, ZNF148, ZNF358, ZNF513, ZNF638, ZNHIT3, ZRANB2, ZYX
